Gene lists read by software from the paper's tables and supplementary files (Rummagene). Names were converted to human gene symbols, whatever the organism studied; row order is not kept.

Genes (32): CABP2, CCDC50, COL11A1, COL2A1, COL4A3, COL4A4, ELMOD3, EPS8, ESPN, EYA4, GIPC3, GJB2, GRXCR1, GRXCR2, LHFPL5, LOXHD1, MYO3A, MYO6, OTOF, PAX3, PCDH15, PTPRQ, SLC22A4, SMPX, SNAI2, STRC, TMC1, TMIE, TMPRSS3, TRIOBP, USH2A, WHRN
Column: fcell-06-00047.nxml--Human_homolog
Caption: < 0.05, of which 27 remained significant after taking into account multiple testing (Table **4**)  Fold change enrichment of human deafness gene homologs in Tg(myo6b:RiboTag) IP samplesLOXHD1TMC1GIPC3STRCLHFPL5OTOFGRXCR1GRXCR2ELMOD3TMPRSS3PTPRQPCDH15ESPNSNAI2CABP2TRIOBPSLC22A4USH2ACCDC50MYO6PAX3EYA4TMIEWHRNCOL2A1EPS8MYO3ASMPXGJB2COL4A4COL4A3COL11A1

Paper: PMC5939014
